Paper: PMC8310853
Gene lists read by software from the paper's tables and supplementary files (Rummagene). Names were converted to human gene symbols, whatever the organism studied; row order is not kept.

Column: 10875_2021_1005_MOESM4_ESM.docx-0-Gene
Caption: cohort. After evaluating the HLH-2004 criteria, we had 79 non-HLH and 86 HLH patients (**1**)  (DOCX 8000 kb)
Genes (5): PRF1, RAB27A, STX11, STXBP2, UNC13D
